Paper: PMC10023659 (part 8 of 8)
Source: Rummagene, which extracts columns of genes from supplementary tables. Genes are given as human symbols even where the study used another organism, and not in the table's order.

Column: 41398_2023_2392_MOESM4_ESM.xlsx-SCZ_DGE_Human-Unnamed_1
Caption: significant enrichment of terms related to immunological processes, metabolism, and synaptic transmission (Supplementary Fig. **S3**)  Supplementary Table S3
Genes (1922): A2M, A4GALT, ABCC12, ABCD2, ABCG2, ABCG8, ABI1, ABI3BP, ABLIM2, ACAD11, ACADS, ACAP3, ACKR3, ACOT9, ACTB, ACTG1, ACVR1, ACY3, ACYP2, ADAM11, ADAM19, ADAMTS2, ADAMTS8, ADAMTS9, ADAP1, ADAP2, ADARB2, ADGRA1, ADGRB1, ADGRB2, ADGRE2, ADGRG6, ADH5, ADIPOR1, ADIRF, ADM, ADNP, ADO, ADRA1B, ADRA1D, ADRB1, ADTRP, AFF4, AGFG2, AGO1, AGPAT1, AGPAT2, AGRN, AGTRAP, AHCTF1, AHRR, AJM1, AK7, AKAP1, AKAP12, AKT1S1, ALDH1A1, ALDH1L1, ALDH3A2, ALG13, ALKBH2, ALPL, AMDHD2, AMMECR1L, AMOTL1, ANAPC2, ANGEL2, ANGPTL4, ANKRD10, ANKRD13D, ANKRD34A, ANKRD35, ANKRD52, ANKS1A, ANO10, ANOS1, ANTKMT, ANTXR2, ANXA2, ANXA3, ANXA7, AOAH, AP1S3, AP3S2, AP4B1, AP4M1, AP5B1, APBB1IP, APEH, APEX1, APLF, APLN, APLNR, APMAP, APOL6, AQP1, AQP9, ARC, AREL1, ARFGAP3, ARHGAP18, ARHGAP20, ARHGAP25, ARHGAP27, ARHGAP28, ARHGEF28, ARID3B, ARID5A, ARID5B, ARK2C, ARL4A, ARL4D, ARMCX6, ARPP19, ARRB1, ARRDC3, ASAP1, ASAP2, ASAP3, ASCC1, ASIC1, ASPH, ASPHD2, ASPNAT, ATAD2, ATG16L2, ATG4D, ATOH7, ATP2B2, ATP2B4, ATXN3, ATXN7, ATXN7L2, AUH, AVPI1, B3GALT4, B3GALT6, B3GNT5, B3GNT7, B4GALNT1, B4GALT2, B4GALT4, BAD, BAG3, BANK1, BARD1, BBLN, BCHE, BCL11A, BCL2L11, BCL2L13, BCL3, BCL6, BCL7B, BCL7C, BDNF, BEAN1, BEGAIN, BEX2, BEX3, BICDL1, BICRA, BIRC3, BLNK, BLTP2, BLVRA, BLVRB, BMPER, BRD2, BRD3OS, BRD8, BRI3BP, BRIP1, BRSK1, BSPRY, BST2, BTBD6, BTF3, BTG1, BTG3, C10orf105, C12orf60, C15orf40, C17orf58, C19orf81, C1QTNF4, C1R, C1RL, C1S, C1orf159, C2CD2, C2CD3, C3orf18, C4A, C4orf50, C6orf141, C9orf78, CA10, CA11, CA13, CA4, CABCOCO1, CABLES2, CACNA1G, CACNA1H, CACNB1, CACNG4, CALCOCO2, CALHM1, CAMK1, CAMLG, CAPN15, CAPN2, CARNMT1, CARTPT, CASKIN1, CASP10, CASP7, CASQ1, CAV2, CBARP, CBFB, CBLL1, CBLN3, CBX1, CBX6, CCDC169, CCDC171, CCDC175, CCDC184, CCDC28A, CCDC3, CCDC32, CCDC59, CCDC71L, CCDC81, CCDC85B, CCDC87, CCKBR, CCL2, CCL28, CCM2, CCM2L, CCND1, CCNF, CCNY, CCNYL1, CD200, CD44, CD81, CDC42EP3, CDC5L, CDC6, CDH18, CDH22, CDHR1, CDK2, CDK5R2, CDKL1, CDKN1A, CDKN1B, CEBPB, CEBPD, CELF3, CELF5, CENPC, CENPN, CENPO, CEP120, CEP128, CEP57, CEP57L1, CERK, CERKL, CFAP43, CFAP46, CFAP54, CFAP57, CFAP69, CFAP90, CHAC2, CHAD, CHAF1B, CHCHD4, CHD2, CHI3L1, CHP1, CHRNA2, CHST10, CHST3, CHST8, CHSY1, CIART, CIB2, CIRSR, CISD3, CITED4, CLDN1, CLEC14A, CLPB, CLPTM1L, CLSPN, CLTCL1, CLU, CMBL, CMPK2, CNBP, CNIH2, CNN3, CNOT8, CNOT9, CNST, CNTLN, CNTNAP3, COBLL1, COL10A1, COL15A1, COL20A1, COL21A1, COL24A1, COL4A1, COL5A3, COL9A1, COMTD1, COPS2, COQ10A, COQ8A, CORIN, CORO1A, CORO2B, COX8A, CP, CPD, CPED1, CPLX1, CRABP1, CRABP2, CREB3L1, CREB3L4, CRH, CRHBP, CRIM1, CRISPLD1, CROCC, CSDC2, CSK, CSKMT, CSNK1G2, CSRP2, CSTF1, CSTF3, CTDSPL2, CTNNB1, CTNND1, CTPS2, CTU2, CTXN1, CTXND1, CUBN, CUTC, CX3CL1, CX3CR1, CXCL12, CXCL5, CXXC5, CYB561A3, CYB561D1, CYGB, CYP26B1, CYP4F11, DAAM1, DACH1, DAGLA, DBNDD1, DBR1, DCAF12, DCAF7, DCBLD2, DCLRE1A, DCP1B, DCP2, DCT, DDIT4, DDX24, DENND2D, DENND4A, DENND4C, DEPP1, DERL1, DERL2, DESI1, DGAT2, DGKG, DGKZ, DHDDS, DHRS3, DHRS7, DIRAS1, DIRAS3, DLGAP3, DLK2, DLX2, DMKN, DNAAF5, DNAH6, DNAI3, DNAI4, DNAI7, DNAJB5, DNAJC11, DNAJC12, DNAJC28, DNAJC4, DNMT1, DNMT3A, DNMT3B, DNPEP, DNTTIP1, DOCK4, DPF1, DPH3, DPP3, DPY19L2, DPYSL3, DRC11, DSC2, DSE, DSG3, DSTYK, DTWD1, DTX3L, DTX4, DUSP1, DUSP11, DUSP26, DUSP28, DUSP3, DUSP4, DUSP6, DUSP8, DUSP9, DYM, DYNLL2, DYNLRB1, DYRK4, DZIP1, E2F1, E2F4, EAPP, EBF1, ECE1, ECH1, ECI2, EDN3, EEF2K, EFCAB12, EFNA1, EFR3B, EGR1, EGR2, EGR3, EGR4, EI24, EID2B, EIF3D, EIF3E, EIF4B, ELAVL3, ELF2, ELFN1, ELL2, ELP5, EMCN, EME2, EML3, EMP1, EMP2, EMP3, ENPP3, ENTPD1, ENTPD7, ENTREP1, ENTREP3, EPB41, EPHA10, EPHA2, EPHA8, EPHB2, EPHB3, EPM2A, EPM2AIP1, EPOP, ERCC1, ERGIC1, ERICH3, ERMAP, ERVMER34-1, ESAM, ESRRA, ETS1, ETS2, ETV1, ETV4, ETV5, ETV6, EVA1C, EVI5L, EVPL, EXOSC2, EXOSC7, EXOSC8, EXPH5, EXTL1, F2R, F3, F7, FAAP100, FABP5, FAHD2A, FAHD2B, FAM110C, FAM114A1, FAM117B, FAM131A, FAM133B, FAM161A, FAM168A, FAM174B, FAM174C, FAM181A, FAM185A, FAM20A, FAM219B, FAM3C, FAM43B, FAM78A, FANCI, FASTK, FBLN2, FBLN7, FBXL13, FBXL18, FBXL19, FBXL6, FBXO17, FBXO21, FBXO34, FBXO4, FBXO40, FBXO41, FBXO9, FBXW2, FBXW5, FCHO2, FCRLB, FDXACB1, FEM1C, FERMT1, FERMT2, FEZ2, FGF2, FHIP1A, FHL1, FHL2, FILIP1L, FJX1, FKBP5, FLI1, FLRT1, FMNL1, FNDC3B, FNDC4, FNDC5, FNIP2, FOXG1, FOXO3, FREM3, FRMD6, FRMPD1, FRMPD3, FSTL1, FTO, FUBP1, FZD4, FZD5, FZD7, G2E3, GABBR1, GABRD, GABRE, GABRG3, GADD45A, GADD45B, GAL3ST4, GALK2, GALM, GALNT16, GALNT2, GALNT3, GALNT9, GAN, GAS2L1, GAS2L3, GASK1A, GCHFR, GDF10, GDF11, GEMIN5, GFPT2, GFRA2, GGN, GGNBP2, GIMAP7, GIMAP8, GK, GLCCI1, GLIS3, GLRX, GLRX5, GLT8D1, GLYCTK, GMEB1, GMEB2, GMNN, GMPR, GNAL, GNG4, GNG7, GOLPH3L, GPD1L, GPHRA, GPR137, GPR137C, GPR149, GPR155, GPR17, GPR183, GPR26, GPR3, GPR4, GPR6, GPR61, GPR68, GPR88, GPS2, GRAMD1A, GRAMD2A, GRAMD4, GRK2, GRK5, GRM2, GRM5, GRPR, GSAP, GSE1, GSK3A, GSTM3, GSTM4, GTF2A1, GTF2B, GTF2E2, GUK1, GXYLT2, H1-0, H1-10, H1-3, H2AJ, H2AZ1, H2AZ2, H2BC13, H2BC15, H2BC26, H3C10, H4C5, HACL1, HAP1, HAT1, HAUS3, HAUS6, HAUS8, HBB, HCFC2, HCN2, HDAC8, HDHD3, HEATR3, HEBP1, HEBP2, HECA, HELLS, HELZ2, HERC3, HERC6, HES4, HEXIM1, HHEX, HIF1A, HIF3A, HIGD1B, HILPDA, HIVEP2, HLF, HMGA1, HMGB2, HMGCLL1, HMGN2, HMGN3, HMGN4, HMGN5, HNF4A, HNMT, HNRNPC, HNRNPD, HNRNPF, HNRNPK, HNRNPR, HOMER1, HPSE2, HR, HRAS, HRK, HSF2, HSF4, HSPB8, HSPBP1, HTATSF1, HTR1D, HTR5A, HUS1, IBA57, ICAM1, ICMT, IDNK, IER2, IFITM1, IFITM2, IFITM3, IFNLR1, IFT25, IFT54, IFT56, IFT74, IGDCC4, IGF1, IGFBP5, IGFBP6, IGFBP7, IGSF21, IGSF6, IGSF9B, IKZF2, IL18BP, IL1R1, IL34, IL4R, ILDR2, IMMP2L, IMPA1, IMPDH2, INF2, ING1, INKA1, INKA2, INPP5D, INSYN1, INTS10, INTS12, IP6K2, IQSEC1, IQSEC3, IQUB, IRAK1, IRAK2, IRGQ, IRS4, ISG20, ITGAX, ITGB4, ITIH5, ITPKB, ITPKC, ITPRIPL1, JADE1, JADE2, JAG2, JAK2, JAK3, JCAD, JMY, JOSD1, KANTR, KAZALD1, KBTBD6, KCNA1, KCNA2, KCNA5, KCNB1, KCNC3, KCNE4, KCNF1, KCNH2, KCNIP3, KCNJ11, KCNJ16, KCNK1, KCNK10, KCNK12, KCNK3, KCNN1, KCNQ2, KCNS3, KCNV1, KCTD17, KCTD8, KDM1A, KDM3A, KDM5A, KDM6A, KIAA0040, KIAA0586, KIAA1549, KIF11, KIF19, KIF21B, KIF26B, KIF5C, KIF9, KIFC3, KLF10, KLF15, KLF5, KLHDC9, KLHL15, KLKB1, KMO, KMT5A, KNCN, KNTC1, KPNA5, KPNA6, KPNB1, KRABD4, KRIT1, KRT5, L2HGDH, L3MBTL4, LAMB3, LANCL2, LANCL3, LAPTM4A, LARGE1, LASP1, LBH, LDB2, LDHA, LDHB, LDLRAD4, LDOC1, LGI2, LGI4, LGR6, LHFPL6, LIMK2, LIN7A, LINGO1, LINGO2, LINGO3, LIPH, LMNB1, LOX, LOXHD1, LPAR5, LPAR6, LPIN1, LRCH4, LRFN3, LRMDA, LRP2BP, LRP3, LRP8, LRRC23, LRRC24, LRRC4, LRRC75A, LRRC8C, LRRC9, LRRN1, LRTM2, LRWD1, LSM6, LSR, LTA4H, LTBP1, LTC4S, LUM, LURAP1L, LXN, LY6H, LYL1, LYNX1, LYPD1, LYPD5, LYPD6, LYPD6B, LYPLA1, LZTS1, MACO1, MACROD1, MACROH2A1, MAF, MAFG, MAFK, MAGEH1, MAGI3, MAML3, MAN1A1, MANBA, MAOB, MAP2K3, MAP3K1, MAP3K21, MAP3K6, MAP3K9, MAP4K2, MAP4K3, MAPK13, MAPK14, MAPK3, MARCHF3, MARCHF4, MARK2, MARVELD1, MAS1, MAT2B, MATN2, MBD3, MC1R, MC4R, MCCC2, MCF2L, MCHR1, MCL1, MCM6, MCOLN1, MCRIP1, MDGA1, MDK, MED18, MED19, MED30, MED9, MEIS3, MEPE, METTL14, MFAP3, MFGE8, MFHAS1, MFN2, MGAT4B, MGLL, MGST1, MIA2, MICAL1, MICAL2, MICOS10, MID2, MIDEAS, MIGA2, MIOS, MISP3, MKRN2, MLEC, MLST8, MMD, MMD2, MMP17, MMP2, MMP24OS, MMUT, MN1, MNS1, MPEG1, MPHOSPH10, MPND, MPP3, MPPED2, MR1, MREG, MRFAP1, MRPL10, MRPL44, MRPL46, MSANTD3, MT-ATP6, MT-ATP8, MT-CO1, MT-CO2, MT-CO3, MT-CYB, MT-ND1, MT-ND2, MT-ND4, MT-ND4L, MT-ND6, MT1M, MT1X, MT2A, MTARC2, MTHFD2, MTM1, MTMR11, MTREX, MTSS2, MVD, MVP, MX1, MYCT1, MYD88, MYH7, MYL3, MYO9A, MZF1, N4BP2, N4BP2L1, N4BP3, NAA35, NAA40, NAAA, NAB2, NACC1, NALF2, NAMPT, NANOS1, NANS, NAT14, NCLN, NCOA1, NCOA5, NCOR2, NDP, NDUFAF8, NECTIN1, NEDD4, NELL2, NETO2, NEURL1, NEUROD6, NEXN, NFIC, NFIL3, NFKBIA, NFKBIZ, NFRKB, NGB, NGDN, NGFR, NHLRC1, NID1, NIM1K, NIPSNAP3B, NKX1-2, NLRP1, NOL4L, NOL9, NONO, NOTCH3, NPAS4, NPHP1, NPM1, NPRL3, NPTX2, NPTXR, NR1D1, NR2C2AP, NR3C1, NR4A1, NR4A2, NR4A3, NRARP, NREP, NRXN2, NSMCE2, NTAQ1, NTHL1, NTNG2, NUB1, NUCB1, NUDC, NUDT10, NUDT11, NUDT16, NWD2, NXPH3, NXT1, NYAP1, OCRL, ODAD2, OGA, OLFM1, OLFML3, OLR1, ONECUT2, OPA3, OPRD1, OPRK1, OPRM1, OR2AG2, OR3A2, ORAI2, OS9, OSBP2, OSBPL11, OSBPL3, OSMR, OSTN, OVOL2, P2RX5, P2RY12, P2RY13, P3H4, PABIR3, PABPC1L2A, PABPC5, PAICS, PAIP1, PALM2AKAP2, PALM3, PANX2, PAPOLG, PAPSS1, PAQR3, PARD6A, PARK7, PARP9, PBDC1, PCBP3, PCDH11X, PCDH12, PCDH17, PCDHAC1, PCDHB16, PCDHB4, PCDHB7, PCDHB9, PCDHGA2, PCNX3, PCSK1, PDCD2, PDCD6, PDE10A, PDE5A, PDE9A, PDGFB, PDGFRA, PDHB, PDK1, PDLIM1, PDLIM4, PDP2, PDPN, PDRG1, PDYN, PDZRN3, PEG10, PER2, PEX1, PFN1, PGAM5, PGK1, PGM5, PGP, PHACTR1, PHC3, PHF11, PHF20, PHF24, PHF3, PHOSPHO1, PHTF2, PIAS1, PIK3R5, PIM1, PINX1, PIP5K1A, PIP5K1C, PIP5KL1, PITPNA, PKIA, PKMYT1, PKN1, PLA2G5, PLAAT4, PLAUR, PLCD1, PLCE1, PLCH2, PLD4, PLD5, PLD6, PLEKHA1, PLEKHA4, PLEKHF1, PLEKHJ1, PLEKHO1, PLGLB1, PLIN2, PLIN3, PLIN5, PLK4, PLN, PLOD2, PLP2, PLS1, PLSCR1, PLSCR4, PLXDC1, PLXNA1, PLXNA2, PM20D2, PML, PMPCB, PNLDC1, PNMA2, PNMA6F, PNOC, PNRC1, POLI, POLK, POLL, POLR1D, POLR1E, POLR1G, POLR2C, POLR2E, POM121C, POT1, POU3F1, POU3F3, POU6F2, PPARG, PPAT, PPEF1, PPFIA1, PPIL2, PPIL4, PPM1F, PPM1J, PPM1K, PPP1CA, PPP1R12C, PPP1R13L, PPP1R14C, PPP1R37, PPP1R3B, PPP2R2C, PPP6R1, PPWD1, PRAG1, PRDM10, PRELID2, PRIM2, PRKAB2, PRKD1, PRKG1, PRKX, PRNP, PROB1, PROM1, PROS1, PRPF40A, PRR7, PRRT3, PRSS3, PSAP, PSIP1, PSMB4, PSMD10, PSMD2, PSME2, PSME3, PSRC1, PTGES2, PTGR1, PTGS1, PTPN13, PTPN14, PTPN2, PTPRB, PTPRE, PUSL1, PXDC1, PXN, PYROXD2, QPCT, QPRT, QRFPR, R3HDM2, RAB15, RAB1A, RAB21, RAB27A, RAB35, RAB3D, RAB40C, RAB9B, RADIL, RAE1, RAI1, RALA, RALGDS, RANBP17, RAPGEF1, RASD1, RASGRF1, RASL10A, RASL11B, RASSF3, RASSF4, RASSF5, RBBP5, RBBP7, RBFOX3, RBM11, RBM15, RBM42, RBMX2, RC3H1, RCL1, RCN3, RCSD1, RELB, RELL2, RERGL, REV3L, REXO1, REXO5, RFESD, RFTN1, RFX4, RGL1, RGS12, RGS5, RGS8, RHBDL3, RHOBTB2, RHOC, RIMKLA, RIMOC1, RIMS1, RIOK1, RIOK3, RIPOR2, RLF, RMDN3, RMI1, RMND5B, RNF10, RNF112, RNF113A, RNF133, RNF144A, RNF157, RNF166, RNF181, RNF19A, RNF215, RNF227, RNFT2, RNLS, ROBO3, ROCK1, ROM1, ROR2, RPA1, RPE, RPGR, RPH3A, RPL26L1, RPL39L, RPL4, RPRM, RPS6KA3, RPS6KA5, RPS6KC1, RPS6KL1, RPSA, RPSA2, RPUSD1, RRAGB, RRM1, RRN3, RSBN1, RSRC2, RTCB, RTKN2, RTL6, RTN2, RTN4R, RTN4RL2, RTP1, RUBCNL, RUNDC3A, RWDD2A, S100A10, S100A6, S100PBP, S1PR3, SALL3, SAMD10, SAMD5, SANBR, SAP30BP, SARM1, SART3, SBDS, SBK1, SBNO2, SCAND3, SCAPER, SCN9A, SCNM1, SCNN1D, SCRT1, SCUBE1, SDC4, SDHAF1, SEC22B, SELENOM, SELPLG, SEM1, SEMA3A, SEMA3F, SEMA3G, SEMA4B, SEMA5A, SERGEF, SERHL2, SERPINB1, SERPING1, SERTAD4, SESN1, SETDB2, SEZ6, SF1, SF3B2, SF3B3, SFTPD, SFXN1, SFXN4, SGMS2, SH2B3, SH3BP1, SH3BP5, SH3GL1, SH3RF1, SHC3, SHISA5, SHMT1, SHROOM3, SLBP, SLC10A4, SLC11A1, SLC11A2, SLC14A1, SLC19A1, SLC20A1, SLC25A15, SLC25A38, SLC25A44, SLC25A45, SLC25A51, SLC26A11, SLC26A4, SLC27A2, SLC27A3, SLC27A4, SLC2A4RG, SLC35A4, SLC35C1, SLC35F2, SLC35G1, SLC36A1, SLC38A5, SLC39A14, SLC40A1, SLC44A3, SLC45A4, SLC4A8, SLC5A8, SLC68A1, SLC6A15, SLC7A2, SLC8A3, SLC9A8, SLC9D1, SLCO2A1, SLCO4A1, SLIT2, SMAD1, SMAD3, SMAD9, SMARCA1, SMCHD1, SMCO4, SMG1, SMIM10L1, SMIM18, SMIM19, SMIM43, SMIM45, SMNDC1, SMPD3, SMURF1, SND1, SNIP1, SNORC, SNRNP27, SNRPA, SNW1, SNX25, SNX27, SNX31, SNX7, SOBP, SOCS3, SOCS7, SOD1, SOD2, SOD3, SOHLH1, SORL1, SOSTDC1, SOX1, SOX12, SOX15, SOX4, SOX6, SPACA9, SPATA17, SPATA2L, SPATA6L, SPEF1, SPEG, SPG21, SPHK2, SPRED2, SPRED3, SPRING1, SPRN, SPRY2, SPRY4, SPTSSA, SRCIN1, SREBF2, SRF, SRP54, SRPK1, SSBP2, SSBP4, SST, ST3GAL2, ST6GAL1, ST8SIA2, ST8SIA5, STAR, STARD8, STAT3, STAT4, STIM2, STK4, STK40, STOM, STRADB, STRN4, STUM, SUCNR1, SULF2, SUPT20H, SUPT6H, SYBU, SYCP2L, SYNDIG1, SYNGAP1, SYNGR1, SYNPO, SYNPR, SYT10, SYT12, SYT5, TAF13, TAFA5, TAGAP, TAGLN2, TAL1, TAMALIN, TANGO2, TAP1, TATDN2, TBC1D15, TBC1D22B, TBC1D30, TBCA, TBCB, TCAF2, TCEA3, TCEAL2, TCEAL3, TCEAL6, TCTA, TDO2, TDP1, TDRD9, TEAD3, TEC, TECTA, TET3, TEX9, TFDP1, TGIF1, THAP10, THUMPD3, THYN1, TIAM1, TIAM2, TICAM1, TIFA, TIGAR, TIGD2, TIMCC, TIMM13, TIMM29, TIMM44, TIMM50, TIMM9, TIMP1, TIMP2, TIPARP, TIPE3, TLCD2, TLCD3B, TLCD4, TLL2, TM7SF3, TMBIM1, TMED10, TMEM100, TMEM101, TMEM107, TMEM121, TMEM121B, TMEM151B, TMEM158, TMEM161B, TMEM167B, TMEM169, TMEM176A, TMEM176B, TMEM178B, TMEM179, TMEM184B, TMEM192, TMEM198, TMEM205, TMEM215, TMEM223, TMEM229B, TMEM234, TMEM243, TMEM245, TMEM271, TMEM38A, TMEM39B, TMEM52B, TMEM74, TMEM86A, TMLHE, TMOD1, TMPO, TMPRSS3, TMPRSS5, TMSB10, TMSB15B, TNFAIP1, TNFRSF10B, TNFRSF11B, TNFRSF13C, TNFRSF14, TNFRSF1A, TNFSF10, TNFSF9, TNIP2, TNKS, TNRC18, TNS3, TOMM40L, TOX, TPBGL, TPST1, TRADD, TRAF3, TRAF3IP2, TRAF5, TRAF6, TRAF7, TRAK2, TRIB2, TRIM17, TRIM21, TRIM24, TRIM25, TRIM27, TRIM4, TRIM46, TRIM5, TRIM54, TRIM67, TRIM69, TRIP10, TRIQK, TRMT9B, TRPC3, TRPC4, TSC22D1, TSLIG3C, TSPAN17, TSPAN19, TSPAN2, TSPAN33, TSPYL1, TSTD3P, TTBK1, TTC23, TTC27, TTC33, TTC5, TTC9B, TTI2, TTL, TTPAL, TTYH3, TUBA1C, TUBB6, TUFT1, TWIST1, TXK, TXNDC16, TXNL4A, TXNL4B, TYMP, TYW1, TYW5, UBASH3B, UBE2D4, UBE2E2, UBE2E3, UBE2L6, UBE2Q2, UBL4A, UBL7, UBTF, UBXN6, UCK2, UCKL1, UHRF1, UHRF2, ULK3, UNC50, UNC79, UPF1, UQCC4, UQCC6, UQCR11, USB1, USE1, USP12, USP13, USP6NL, UST, UTRN, UXS1, VANGL1, VASH1, VASH2, VASN, VAT1L, VGF, VGLL4, VILL, VIPAS39, VIPR1, VIT, VSX1, VWA5A, VWA5B2, VWA7, VWC2, WASL, WBP1, WBP2NL, WDPCP, WDR1, WDR19, WDR25, WDR54, WDR75, WDR89, WFS1, WHR1, WIPF2, WIPF3, WNT10A, WNT7A, WRN, WSB2, WTAP, WWC1, XK, XKR7, XKR9, XPNPEP1, XPO6, XRCC5, XRN1, XYLT1, YAP1, YARS1, YBX3, YJEFN3, YKT6, YPEL1, YPEL4, YPEL5, YTHDF1, YWHAE, ZBTB16, ZBTB46, ZBTB5, ZBTB7A, ZC3H6, ZC3H7B, ZC3HAV1, ZCCHC18, ZDHHC15, ZDHHC16, ZDHHC22, ZDHHC23, ZDHHC5, ZDHHC6, ZDHHC8, ZFAND1, ZFHX2, ZFP82, ZFYVE19, ZIC1, ZIC4, ZMAT5, ZNF106, ZNF107, ZNF12, ZNF160, ZNF189, ZNF197, ZNF219, ZNF224, ZNF230, ZNF254, ZNF256, ZNF257, ZNF264, ZNF267, ZNF292, ZNF331, ZNF346, ZNF354A, ZNF385A, ZNF385D, ZNF395, ZNF420, ZNF430, ZNF433, ZNF438, ZNF441, ZNF460, ZNF468, ZNF469, ZNF470, ZNF483, ZNF511, ZNF512, ZNF521, ZNF550, ZNF568, ZNF576, ZNF595, ZNF598, ZNF610, ZNF641, ZNF654, ZNF676, ZNF713, ZNF721, ZNF724, ZNF726, ZNF730, ZNF749, ZNF772, ZNF774, ZNF791, ZNF793, ZNF804B, ZNF805, ZNF81, ZNF831, ZNF85, ZNF865, ZNF888, ZNF92, ZNRF1, ZRANB3, ZSWIM4, ZUP1, ZXDB
